Paper: PMC12033331
Source: Rummagene, which extracts columns of genes from supplementary tables. Genes are given as human symbols even where the study used another organism, and not in the table's order.

Column: 41598_2025_Article_97363.nxml-Table_5-Diseases
Genes (12): RRAGD, JUP, ARPC3, CORIN, NOSTRIN, ABLIM3, NEXN, RPS3, KLHL21, PDLIM1, BBS9, PDE4B

Column: 41598_2025_Article_97363.nxml-Table_5-Gene
Genes (20): CEP19, FES, JAKMIP1, TUBB2B, GPER1, SYNM, SPTBN1, ENC1, TPM3, RAB11FIP5, FAM161B, SEPTIN4, MAP1B, ANXA2, PTPN4, LMNA, TUBA4A, IFT57, COBL, MYL4

Column: 41598_2025_Article_97363.nxml-Table_5-Diseases_1
Genes (8): FAM107A, NR3C1, ANKRA2, TBL1X, SVBP, ANK1, ATF4, CFL1

Column: 41598_2025_97363_MOESM1_ESM.xlsx-Table_S1-Unnamed_2
Genes (2208): SPAG6, SLC8A2, LRPPRC, CCDC88C, NEK8, LASP1, SGCD, MYO1B, TUBGCP6, TMEM201, KRT35, WASF3, TULP3, SRA1, CDCA8, DNAH6, PRC1, AAAS, TBCB, DIAPH1, CFAP184, KIF14, KATNB1, NME1, POC1B, CFAP69, DNAH5, EPPK1, YWHAE, CTDP1, FOXA3, CAPZB, KATNAL2, TCP1, PSMB4, RAB28, BAG2, BBS9, RSPH6A, SLC8A1, CEP70, NCKAP5L, CLDN5, IFFO2, PDLIM3, CTNNB1, FIGN, TUBA8, INO80, RAB11A, FMR1, VMAC, HYDIN, STRBP, ACTA2, PEAK1, KRT78, SNTB1, LMNA, TPM4, ARMC9, KRT40, AXIN2, HSPA1B, STN1, ITPKB, CDC42BPA, NEK4, KRT32, RHOH, LRGUK, KLC3, CCDC14, PRKCZ, LMNB1, RTTN, CAPN10, BPIFB4, MTSS1, MVP, PPP1R35, TRIP4, NEXN, SMARCA2, NPM3, TNNT2, HID1, TACC2, AJUBA, HCLS1, SPTA1, CDC7, SPIRE2, CEP85, DSTN, STARD9, SESTD1, TTLL9, LANCL2, ANXA2, SELENOS, RANBP10, PDE4B, PYCARD, DNAAF4, TTLL1, ANK3, WDPCP, HMMR, USP33, CCDC68, MKS1, TUBAL3, CCNE2, MYO16, SPRY2, RPGRIP1L, INPP5E, ARC, CCDC15, TFDP2, CCDC120, NR0B1, PPP4C, YPEL5, SHROOM2, CAPZA3, EPB41L4A, JAK3, ERCC2, TSKS, MYO7B, TTLL5, SNX10, ERMN, MYH6, PLK2, CEP57, HECW2, MAP1LC3B, ACTL9, RAPGEF3, IFT22, SKA2, CTNS, ABLIM2, CABP1, CHD3, UBXN11, AGBL5, UACA, PLS1, GSN, ATXN7, DCTN5, IFT27, SERINC5, PBXIP1, TSSK2, CETN1, HSDL1, TSEN2, TOPBP1, ABI2, EPB41L2, AFG2B, RAN, CRK, ANKRD23, CDC45, CCNB1, ANKFN1, DYRK1A, H2AX, RBBP6, SPAST, IFT54, LLGL2, NSMF, ITPKA, LATS1, PTPN7, STOML2, RP2, SLC18A2, TBC1D31, ARPC2, TSC2, NEK11, ADCY8, UPP2, FAM107A, TOPORS, PALLD, SCLT1, VPS4A, ODF2, CCDC181, S100A8, ARL8B, CLMP, INPP5D, CCDC110, KLHL22, SPIN1, DNM1, PLEKHG3, GTSE1, WDR47, TTC28, CEP85L, RAB5A, WASF1, MAPK15, ACTL7A, CHMP6, NINL, GABARAP, CETN3, SSX2IP, BCL2L11, ANXA1, EHD2, FLII, CCNJ, CLIC5, MDH1, WDR73, TERF1, AK5, FGD1, KRT71, HDAC3, PDE4DIP, PHAX, DIXDC1, EML5, DDX6, BFSP1, HAUS3, RAC3, CCNA1, CDK1, TBCD, CDH2, BBS5, DYNC1LI1, CORO1A, RHBG, MSN, MOBP, MID2, SPPL2B, NDE1, FLOT1, BEX4, RALBP1, CC2D1A, TRMT10A, ROR2, LMOD3, LCK, XIRP1, DYNLT4, HYLS1, WRN, CFAP47, KBTBD8, FBXL7, CFAP45, ACTC1, KRT26, ABL1, LAD1, TXNDC9, BECN1, SAXO1, CDK5RAP3, FBLIM1, WASHC1, GPSM2, ZBTB1, SLC8A3, CR1L, ANG, COTL1, CNTLN, ERC1, TTI2, PLEKHH3, LIMA1, MYOT, NPFFR2, KRT79, ENAH, CCT6A, TTLL7, PPP1R12A, EPB42, MYO1A, PIN4, TNIK, SNX9, SPICE1, SGCB, CBX1, ABL2, EVL, SELE, CASS4, KRT27, GYS2, ARHGEF18, DNMBP, MAPKBP1, NCKAP1, DNAI7, CNN2, NEFM, TRAF5, PHLPP2, OPHN1, CLK3, DCTN1, CSTPP1, TUBB2B, ING4, BBS7, BLOC1S2, CCDC117, CD180, CKAP4, SORBS1, REEP4, ITGB6, ARHGAP35, DYNC1LI2, TTC8, EVI5, MYL6, ACTR6, CIAO2B, ANLN, BCL2L1, CCAR2, MAP7D1, ESRRA, CCNB2, PIN1, ZC3H12A, CYTH4, PIERCE1, DNAL4, SLF1, CENPF, TUBB4B, ACKR2, CEP44, PTK2, FARP2, HNMT, ONECUT2, KIF21A, RIC8B, ODF4, ARL13B, TCEA2, NR1I2, NUBP2, PSRC1, PSMA1, FLOT2, IGBP1, AURKA, MMP14, CAPG, TRIM9, MTUS2, ELAVL4, CIB1, CCDC77, USH1C, ARL2BP, MYH2, ANK1, NME8, DNAH9, TTN, FERMT2, MZT1, FSCN2, SEPTIN10, TMOD3, TTBK2, TEDC1, MYO3A, CENPU, KRTAP5-5, CEP97, SYBU, TMEM214, SEPTIN5, FSCN3, MYO1F, RAB11FIP5, MAPK8, SDCBP, RACGAP1, SYNPO2, TBC1D21, DAPK3, CPLANE2, KIF9, MYADM, DNAH12, RDX, DNAI3, ARPC4, SYN1, ROCK2, PCM1, HSBP1, INCENP, DYSF, SSH1, EPB41L3, SKA1, SIRT2, IFT43, SPAG16, KRT85, PARD3, GNAI3, ABLIM1, KIF1B, LDB3, CHMP5, BSN, GIT1, DNM2, FGD5, SNX4, KLHL14, BIRC5, NRP1, RASSF3, CEP131, DRC3, KLC1, RAI14, PLS3, SEPTIN14, SNTB2, PHF1, CFAP54, RSPH4A, SACK1D, LRRC26, TUBB2A, H1-0, BBS1, OFD1, CFAP52, RND1, ANKRD7, CEP112, KLHL41, EVC, REEP2, IFT140, PPP1CC, KRT80, AVIL, NIN, NEK2, UBN1, CIBAR1, MSRB1, KPNA7, TEKT1, CTNNA1, HCK, CDK2, PCLAF, MAPRE3, SYNJ1, KRTAP7-1, CEP104, PPP2CA, HNRNPU, CDC42BPG, PKP4, AKAP5, IFT81, MPP1, HAX1, MYH11, XIRP2, KRT84, RIMS1, ATG14, PFN4, ADD2, AGBL2, SAXO4, FTCD, DCDC2C, SPAG8, MAPRE1, SRCIN1, B9D2, IQGAP1, CHMP4B, ROCK1, STK36, PLEKHG6, CEP19, CIMAP1B, WHAMM, CAMK2B, PDE4D, PARP4, KRTAP29-1, TTLL13, CEP164, TPX2, MKKS, MAP1LC3A, GAS7, NDN, PPP2R2B, NCOA2, PLA2G6, TCTN1, PARVA, MAP9, ATF4, WDR5, SPTBN1, CAP1, TNNI2, MTCL1, DAXX, ARSJ, ACOT13, BBOF1, CAMSAP2, DNAH3, PDLIM4, NTN1, KRT222, DEUP1, ENKD1, LRRC49, MYO5C, KANK3, BORA, CYBA, GNAT3, FRMD3, TRIM46, ITGB1BP1, KCNAB2, NEIL1, IGF2BP2, PSTPIP2, CCDC187, TRPV4, AK8, TEC, MED28, BAIAP2L1, UNC119, CTSC, NME2, KATNAL1, OSBPL10, TTL, RB1, NUAK1, AMOT, TAF1A, BRSK2, HAUS1, GLG1, TEK, CENPQ, VAPA, AXL, KRTAP5-3, CEP72, CAPRIN2, TNNC2, KRT4, MYC, RHOC, KNTC1, TM9SF2, RAD51D, KLHL17, RHOD, PSMD10, KRT24, CDK5RAP2, RILPL1, FYB1, TLN2, CBY1, HSPA2, MYO1H, ARPC3, DYNLT2B, NUDC, AMBRA1, VANGL2, CABCOCO1, JAKMIP1, SPAG17, PLEKHA7, CDC42EP1, CLASP2, KRT72, FRMD7, ACTR3, KRT73, SHCBP1L, ACTB, CDK10, MYH4, LMNTD2, DYNC2I1, KIF5B, GSK3B, KIF19, SLC16A1, TEKT5, MAK, SHCBP1, PPP4R3A, CLRN1, MAP1S, KRT20, PPP1R42, CARMIL2, IFT20, MTSS2, TAGLN2, TTC39A, MYL2, KRTAP5-4, PSEN2, CHAMP1, MAST1, DTNBP1, JAK1, PPP1R12B, CDC14A, NISCH, LEO1, MPRIP, SEPTIN12, WRAP73, LMOD1, E4F1, EPHA3, CCNE1, SKA3, CNN3, FRMD4B, KANSL2, RIGI, NARF, MYLIP, IFT172, RHOB, MYZAP, RPGR, NOSTRIN, KRT31, SVBP, PRKCI, MYOM1, CCDC102A, KRT15, MARK2, REEP1, TNNC1, NOX4, KRT23, TUBA1C, KRTAP21-1, STOM, CSNK1D, CFAP36, MYO3B, DCX, AMPH, KRT82, CFAP73, RESF1, SWAP70, CEP68, CEP63, HTRA2, ATAT1, PLK3, VASP, KATNBL1, TUBB1, CDC6, NLRC5, CEP126, KANK1, SH3PXD2A, PDLIM2, FGD3, SPOUT1, FARP1, ARL6IP5, FGD2, CDK2AP2, KRTAP8-1, CEP128, IFT46, ATF5, SMG7, ACADS, VILL, HARBI1, DBNL, GFAP, DNAH2, TUBB, NME7, TBCA, BMERB1, ATP6V0D1, FLT1, TADA3, FRY, PRICKLE4, RPS6KA1, RAB23, MISP, TBL1X, AFAP1, ODAM, KIF18B, INTS6, AKT1, LZTS2, ACTN3, SAXO2, BYSL, FBF1, IQCB1, ACTRT3, ACTN2, CEP170, CEP162, KRT8, CCSAP, SYNE1, DNHD1, RHOBTB1, DLGAP5, KRT83, PCP4, WIPI1, KRTAP5-1, SHROOM3, DCTN4, CTTN, ESPN, C2CD5, ANKRA2, RHOG, TEKT3, KAZN, CLTA, DHCR24, KIF20B, KALRN, VIM, HYPK, EML2, CDC42EP2, TPM2, KLHL27, DIAPH3, MECP2, CCDC88B, GPR174, SHANK2, FNTB, DNAH17, CNP, RHOF, TBL1XR1, GNAI1, NEK9, IFT74, CFAP251, SYNC, FAM110A, DCXR, ELMOD3, TOP2A, KRTAP5-2, ARPC5, KIF16B, SH3PXD2B, SLC25A5, MYH7, GPER1, TTLL3, TCP11L1, SEPTIN6, ALPK1, STMN1, DYNC1H1, BORCS5, TPT1, WDR13, NUBP1, PARVG, CCDC40, CHP1, DLC1, CHMP7, APEX1, ACTR8, CUL3, SAMD14, CHD4, USH1G, DNALI1, CFAP410, MYH3, WDR44, C2CD3, KAT5, KIFC2, ARAP3, MAP6, ZMYND10, PPP2R3C, PDXP, DAPK1, REEP3, GLI1, RAP1GAP2, CC2D2A, CAPZA1, ALDOB, TNNI1, UCMA, IVNS1ABP, MICAL3, SH2B2, SORBS2, RMDN2, CCT3, ARHGAP26, SSNA1, TBCEL, MYL1, MEIG1, ADORA2A, MYO18B, PLK5, IQGAP2, KLHL2, PJVK, DDX60, MID1, SLC30A9, PIBF1, ACTRT2, CKAP5, CCT4, SORBS3, PPP4R3B, TUBB4A, FRMPD1, HOOK3, IKBKG, TMEM216, RAB8A, RHOBTB2, KIF12, KRT36, NEFL, MYL12B, DDX3X, ROR1, CDC16, RND3, SNCG, DBT, ARL2, CNN1, TPM1, GPHN, ACTL7B, FSD1, CRYAB, IST1, DNM1L, RMDN3, SYNPO2L, TRAPPC14, DVL1, MAP3K11, USP10, MYH13, TESK1, NEFH, MAPKAPK2, KIF26B, FER, ALMS1, IFT25, GAPDH, SPAG5, DBN1, ATG16L1, CLIP3, TACC1, ZYX, TSC1, ARHGAP18, RUVBL1, CIAO1, PPL, VPS18, CDK7, ACTRT1, PKD2L1, TTLL12, LCA5, JAK2, ASPM, MTUS1, MYO1E, ADCY10, HEPACAM2, MYOZ2, STAG2, ACTR10, GABARAPL1, MARVELD1, DLG1, SLC7A11, NSUN2, UVRAG, KMT2E, CALM2, VCL, RABL6, TCTN2, WDR35, MST1R, PPP1R9B, TUBG1, AKNA, DCTN3, RMDN1, FCGR2B, GDPD2, ENTR1, MYH14, HOOK2, KNSTRN, FNIP2, CCNF, SMTN, PXK, DNAJC24, P4HB, BFSP2, SLC1A4, NEK7, SDCCAG8, TRIM36, GRIN2B, CFAP61, MIEN1, EHBP1, CARMIL1, NUDT21, SNTG2, TLK2, ATG5, RAC2, KIF5A, BARX2, TWF2, KIF2A, DENND1C, PPP4R2, TPM3, FEZ1, HOXB4, CRHBP, DNAJA3, GJB6, SAC3D1, BIRC6, KLC2, STX1A, LZTFL1, PKD2, KIF4A, AAMP, NPM1, IFFO1, FSCN1, DES, FLNC, DCAF13, CALM1, CFAP44, SNAP29, TLNRD1, KRT14, FHOD1, MAPRE2, TRADD, SYNPO, CCT8, CLASP1, CSNK1A1, CCDC178, TGIF2, AZIN1, VASH2, NUSAP1, SCNN1A, FAM110B, AHI1, SPATC1L, ARHGAP39, KIFC1, ACTR1B, INVS, DRC4, FLNA, PPP2CB, NUP85, SARM1, PDZD2, KIF2C, CEP76, IFT122, RPS7, BCAR1, RIMS3, CABYR, PTK2B, TNNT3, CLIP1, ABCB4, MYL11, MARK4, DRC9, SLC34A1, GNAI2, LCP1, WAPL, KIFAP3, CFAP20, DDR2, HSPB7, PTPN23, MAD2L1BP, KRT81, DGKQ, MPHOSPH9, IFT57, PLK1, RASSF1, INTU, FLCN, ARL6, MAPKAPK5, TTC12, INPPL1, JUP, PRPH, CEP43, ARHGAP21, NOS3, CALM3, CTNNA3, MAP10, CTSH, LRRC10, PIERCE2, MYH15, RAE1, HK2, NDRG1, ITSN1, CGN, KRTAP19-2, TMEM9, SPDL1, DRC7, BRK1, DCTN2, FGD4, TRIP6, ODAD3, SHROOM1, LRIF1, BAG3, CCDC170, EEF1A1, MYBPC3, MYO1D, PTP4A1, PTGES3, SPEF2, DENND2A, LRRC25, SGO1, KIF1C, KRIT1, CFAP276, PRKCQ, CHMP4C, TPGS1, KRT10, SYCE1L, SEPTIN4, ACTL10, MYL6B, ACTR1A, MAP6D1, KLHL42, TYK2, DZIP1L, OCM, NAA40, HMBOX1, PLEC, FERMT1, BCAS3, CLIP2, KLHL12, DYNLRB2, MPP2, RNF4, TSGA10, SPTBN2, KIF6, TMSB4X, GAS2L2, CCDC92, UTRN, TUBD1, MBIP, BUB1B, MYL3, TTLL10, FHL3, KIF7, STK38L, CIMIP2A, BIN3, POLDIP2, CUL7, KRTAP12-1, DYNLL2, BAIAP2, KRTAP6-2, TTC23L, LRRC7, FRMPD4, RHOQ, FILIP1, LMNB2, TMEM63B, SVIL, EVC2, STK17B, PTPN13, TAF5, TTLL4, CCDC13, USP9X, HFE, TAX1BP3, NEURL4, APBB3, PFN2, CLNS1A, BICD2, JTB, ACTG2, TAPT1, PPP2R5A, KRT77, CCDC116, CDH26, TRIM54, TAGLN, RLBP1, TADA2A, MAP2K5, GYPC, DNAAF19, NDC1, NGRN, PKP2, SCIN, TMOD1, TUBA4A, KRT33B, GBP2, RIF1, RABEP2, GAS2L3, ARFGEF2, NEDD1, PTPN21, CENPE, MCPH1, TRPC4, EXOC7, NEDD9, HSPH1, CORO1C, SAP30BP, TPR, KIF24, MYH8, IFT38, KRT6B, DRC1, MYO1G, CALB2, SYNE2, ZBED6, DHX9, SNAPIN, CNR1, TMEM67, FMN1, APBB1IP, CYS1, TFPT, ASAP1, KIF2B, CTNNAL1, SGPP1, DIS3L, GFRAL, NOS1, AFG2A, NAV3, RABGAP1, ANGPT4, RFLNA, FGD6, ARHGEF7, CNTROB, NCOA5, ENC1, RIMS2, MSRA, GAS2L1, SLAIN2, COBL, MAP7, EPB41L4B, DYNC2LI1, ERCC6L2, KLC4, DNAH14, SRPRB, CLIP4, DNAH1, KRTAP9-3, TENT5C, FCHSD1, LCA5L, CTTNBP2, WAS, KANK4, TUBE1, MAD2L1, LRP1, CIMAP3, DYNC1I1, FBXO31, KPTN, SEPTIN11, PTPN4, KIFBP, DIDO1, KIF15, SMTNL2, CCDC146, UBXN6, NEIL2, STIM1, KRT33A, AFAP1L1, MYO5B, WIPF3, MAP7D2, CDK5, DCLK2, PARVB, STAU2, EHBP1L1, CCDC8, UBXN2B, TBC1D30, MPP4, BCL2L10, TNS4, LATS2, DMD, HAUS8, FRMD8, KIF3C, MICAL1, PATJ, IK, TMOD4, PRKAR1A, SCTR, EIF3A, MACROH2A1, INA, APP, TRIM67, CILK1, MYBPC2, WHRN, AHNAK, VPS37A, SPECC1, DYRK2, DRC11, TNNI3, LEMD2, TBC1D7, PTPN3, SYNM, JADE1, DRC8, SLMAP, TRAF4, CDH1, MYL9, TRIM75, CAMSAP1, CFAP126, TUBGCP3, TAGLN3, TBCCD1, CDKL2, KIF13A, AUNIP, KRT39, SASS6, FBXO5, SKP1, EEF1AKMT3, KRT7, RAPSN, NDC80, B9D1, SIPA1L3, STX1B, PLEKHH2, GPAA1, DCUN1D5, MARCKSL1, GSK3A, CFL2, UXT, CEP20, PLA2G4C, PACRG, MT3, RELL1, CD86, EFR3B, RILP, MACF1, RAD18, DNAI4, KRTAP26-1, BIN1, HAUS4, CFL1, CCIN, CCP110, MAP1B, RELB, CCDC50, HNF4G, CAMK2N2, CHMP2B, DYNLRB1, PRKCB, GTF2F2, RHOBTB3, WDR1, CRACR2A, TRAT1, SGF29, RPS3, CLXN, NEXMIF, MYO15A, IFT88, DZIP1, TPGS2, IL4R, POC1A, KRT1, KIF22, SMAD4, DOCK2, TLN1, SNAP25, TEX35, ZFYVE26, JAM3, ARPC1A, CAPN7, CCNB3, FAM161B, FAM110C, KAT14, RPS6KA2, NSMCE1, ACACA, ACTG1, TMOD2, OBSL1, DNAAF2, AIF1, AKAP12, DNAI1, NSFL1C, POLR3H, DYNLL1, TRIP10, NR3C1, PTPN14, MAPK1, PFDN5, SNPH, DRC2, MYBPC1, CYLD, CKAP2L, KASH5, TP53, CIMAP1C, PPP1R18, SNCA, RUVBL2, FRMD5, EFHC1, SLC2A1, NF2, RASSF10, UMOD, DYRK4, PAWR, PDCD6IP, DGKG, CFAP53, SERP1, SPAG9, ARPC5L, WDR90, AURKC, ADAM8, LRWD1, MYO7A, BIRC7, YEATS2, MYO10, SYNJ2, CORO2B, MYO18A, TAF1D, PLEK2, HAUS2, MLPH, KRTAP19-3, CEP120, SPTB, MYOZ3, RCC2, RINL, CIBAR2, KRTAP16-1, TTLL6, SEPTIN7, ATM, PDLIM7, LDLRAP1, CCDC141, CDC42BPB, MYOM2, MYH10, AIF1L, RIN1, GCK, GEN1, KLHL4, BRCC3, MDN1, CDC27, NR1I3, CLDN11, MAPK3, ATG7, EVPL, NOL9, PRKACB, CCDC28B, ADD3, SSH2, TBATA, MYOZ1, NCKAP5, SNTG1, KRT16, KCNC3, HIPK1, GLI2, MAGI2, DGKH, FHOD3, TUBGCP2, DPYSL2, TTC17, BOD1, BNIP2, MAST2, S100A9, KLHL1, CCDC85B, CEP78, SPEF1, DCAF12, CFAP206, VIL1, CCT5, MYO19, CFAP263, RFLNB, CCDC63, ANAPC7, TCHP, TUBGCP4, PDLIM5, EPB41L1, TWF1, XRCC2, KAT2B, DEF6, RP1L1, KRT2, CRMP1, PFN1, PLEKHN1, TUBB6, PSTPIP1, ABI1, TPPP, CFAP70, SGCE, PDE6D, ARL3, FHDC1, BICDL1, DNAJA1, KEAP1, DNAH10, USH2A, MAP2K1, CCDC81, WDR62, ERC2, EML3, MVB12A, OVGP1, EML1, RIMBP3, RIPK2, RAB10, PICK1, MFN2, TGFB1I1, PCNA, MID1IP1, KATNA1, MLLT11, ACTR3B, KRTAP19-4, USP2, SLAIN1, MTA1, CEP95, TPPP2, PINK1, MAD1L1, ANKS1B, SEPTIN9, AGBL4, KRT19, FLACC1, MAMLD1, SYMPK, MYRIP, NUP93, CFAP300, MYL4, SCYL1, CHMP3, CCDC66, LIMK1, KNCN, KY, MTRR, HSPA1A, TUBB3, EFHC2, CROCC, HAUS6, ODAD2, SGCG, CLU, CEP350, SACK1H, LRRC45, RRP7A, IFT56, PDLIM1, STAG1, TOGARAM2, WASL, NOD2, BCAS2, CCDC6, RGCC, CCT2, SRC, CCDC38, PPP1R9A, ACTBL2, LYST, TSG101, SEPTIN8, WDR19, HORMAD2, STOX1, KIF26A, CALD1, CCDC39, TACC3, NUDCD3, CTTNBP2NL, VPS11, TXNDC2, KRT28, CCDC124, DYRK3, DNAJB13, HTT, AXIN1, CIB2, DCLRE1B, CENATAC, JMY, WASF2, PARD6A, ARHGEF10, TTC21B, GNG12, CDC42, ADD1, ZW10, CD274, CFAP221, NME9, NUMA1, PROCR, HDAC4, CSRP1, FMN2, DCDC2, MAPK6, ODF2L, CCSER2, CHMP1A, EML6, BCCIP, HSPB1, ID1, MAP1A, CFAP298, PREPL, CFAP91, PAK1, SPAG4, DBH, SAA1, TAOK2, PLEKHH1, PKNOX2, NEK6, OLA1, PRKAR2A, PADI6, ACTN4, DLG5, NPHP4, EPB41, KRT75, SMC1A, CDC42EP3, HAUS5, MAP2K6, TMUB1, KIF5C, SLC1A6, TRIB2, NEBL, CEP41, CEP295, TUBG2, KRT17, CCHCR1, IVL, NEB, NCOR1, FAM234B, PAFAH1B1, PRKCE, KIF27, LMNTD1, MAP3K1, MYO9B, YTHDF2, SPTBN5, SGCZ, SMO, FKBP15, ORC2, EZR, RASSF5, OPA1, DPYSL3, SPATA4, ALS2, KRTAP19-1, MASTL, RP1, CEP55, EML4, CALCOCO2, KATNIP, WBP2NL, SHROOM4, DVL2, CATIP, KRT25, CEP170B, SBDS, KRTAP3-1, NUP62, FRMD6, DAAM1, TEKT4, CDC25B, DRC10, DIAPH2, BRSK1, SMAD7, ACTR2, TUBGCP5, MAP7D3, ARHGEF2, BBS2, TNNT1, KIZ, SLC4A1, ARHGAP32, ITSN2, SKI, SPTAN1, CDC42EP5, WIPF2, DR1, GAS2, KLHL21, ILK, DDX11, MARCKS, DRC5, TEDC2, ABRA, MYL7, KLF4, ABRAXAS2, ECPAS, MIB1, CPAP, AKAP13, APOE, LRP8, IRS1, ASB2, FNBP1L, KRT12, SHTN1, STIL, EYA3, HAP1, KIFC3, CEP57L1, CCT7, DYNC1I2, PVALB, RSPH1, DMTN, SNTA1, PYCR3, CEP192, CEP290, ANK2, TEKT2, FAM161A, PLAG1, PLA2G3, RADIL, MEFV, PTPN11, DTL, PQBP1, CEP295NL, MYLK, HOXA13, CAMSAP3, LMOD2, NDEL1, CTNNA2, FNBP1, BMF, DSP, CIT, RARA, CIRSR, IRAG2, NUDCD2, MARK1, CIMAP1D, CHMP1B, SHMT2, KRT18, LPXN, DNAH11, KRTAP19-5, NES, RGS22, CFAP43, ODAD1, ARL8A, SH3KBP1, DYNC2H1, MYO6, DNAAF1, RGS14, MNS1, TNKS2, SPTBN4, CHMP2A, ADAM17, WDR11, NFE2L2, SMC6, CDC20, FLNB, DYNC2I2, CFAP100, MAPK14, PRKAR2B, HASPIN, CNTRL, LIMK2, VPS41, WIPF1, SPIRE1, PSKH1, AUTS2, DTNA, TOR1A, TENM1, BIN2, KIF20A, TMEM63A, FKBP4, PAX2, LRRCC1, CFAP58, BRCA2, FYN, CCNJL, ZBTB49, KRT13, NPHP1, FANK1, NLRC3, PKHD1, CCDC88A, FBXW11, LZTS3, RIPOR2, VCAM1, BRCA1, CENPV, USP20, MMS19, PHLDB2, RAB3D, CSRP3, KIF3A, E2F1, CDK6, KRT76, SMC3, RAPGEF6, TTLL8, TTLL11, PJA2, KAT2A, FUZ, BICD1, EIF6, HDAC6, PTPN12, PPP1R12C, DNAI2, PSMB5, NEK1, CCDC69, HIP1R, ARPC1B, MAD2L2, CFAP157, GJA1, SEPTIN1, NAA11, CDK16, RILPL2, SAA2, DAG1, NIT2, SPATC1, CHODL, ODF1, CDC14B, SGCA, CCN5, CAPN6, SS18, RHOA, GEM, MYCBP2, PIK3R5, PITPNM2, PIK3R4, ADCY5, ANKRD26, GAN, RNF128, SIPA1L1, HSF1, MCM3, PCLO, CORIN, TOGARAM1, RANGAP1, POC5, MYL12A, PKN2, RSPH9, MAEA, ATP12A, NEURL1B, CSPP1, KRT6A, CDC42SE1, DUSP22, MICALL2, CD2AP, RRAGD, RUSC1, LPP, PSEN1, RANBP1, KRT5, SAXO6, KRT9, APC, PRPF19, DYNLT5, ACTA1, TAOK1, HAUS7, NOTCH3, CCDC61, MLF1, ZZZ3, IFT80, GLI3, SSH3, RANBP9, FES, CXCR2, GRAMD2B, MAP4, STXBP1, KIF18A, OR2A7, APC2, KIF23, RPGRIP1, VPS4B, CKAP2, YES1, RPP25, STPG3, FERMT3, PTPN20, MAP2K2, SFI1, RAD51, SPATA7, SEPTIN3, TTC29, KIF11, ALDOA, UPF3B, RND2, RAC1, TNKS, POLB, BBS4, NDOR1, TUBA1B, PGM5, ACTN1, PCNT, ANXA11, ARHGAP6, CASP14, EPB41L5, CCDC78, AKAP14, DNAJC7, HOXC8, CASP1, ZFYVE19, VPS16, NICN1, ARHGAP24, PRKACA, CDKL5, TSGA10IP, PLK4, DNAH8, KLHL3, ECT2, RTN2, AKAP9, FRMD4A, PINX1, TBCK, MAPT, ODAD4, RASSF7, RAB29, PFN3, HNRNPC, MYH7B, MYO5A, FNTA, DNAL1, AK1, CIMAP1A, BOD1L1, CORO1B, KRT86, ANKRD53, KRT34, KIF13B, ARHGAP4, TPPP3, RNF19A, POF1B, MYH9, CEP250, AK6, CTNNBL1, DRD4, TUBA1A, STK39, XIAP, SPACA9, CDH23, MAP2, CAPZA2, FGR, LSM14A, CPEB1, GOLGA2, CHEK1, TRIOBP, AURKB, SPECC1L, ATP6V1D, PCIF1, HSPA8, CEP89, MYLK3, DPF2, EMD, DDHD2, CLIC4, ANAPC5, DPP9, MYH1, UBR4, KIF17, HERC2, CEP152, DCTN6, TBCE, CNOT12, PCGF5, CDC42EP4, CDC42SE2, FGF13, PODXL, MYO1C, CEP83, CBX3, DST, DYNLT3, RAB11FIP3, FBXL13, KIF21B, ABLIM3, RAB3IP, CGNL1, DNM3, GLE1, LURAP1, CEP135, PXN, SMTNL1, DLG4, HOOK1, NAV1, DISC1, IFT52, ABCA2, APPBP2, PACSIN2, RAB22A, MPLKIP, EXD2, LLGL1, KIF1A, CALB1, RTKN, KIF3B, DCDC2B, RITA1, RTRAF, RBM39, LIMCH1, TIAM1, CLTC, MYO9A, SEPTIN2, MTPN, TAP1, CCDC57, ESPL1, BCL10, NOS2, CETN2, ILRUN

Column: 41598_2025_97363_MOESM1_ESM.xlsx-Table_S2-Table_S2_Differentially_expressed_cytoskeleton_genes_in_HCM_patients
Genes (14): S100A8, FAM107A, MYH6, SORBS2, GJA1, MLLT11, S100A9, SORBS1, TUBA1C, MYOT, LRRC49, ARPC3, SYNPO2L, CDC42EP4

Column: 41598_2025_97363_MOESM1_ESM.xlsx-Table_S3-Table_S3_Differentially_expressed_cytoskeleton_genes_in_CAD_patients
Genes (25): FNTA, AKAP5, TOPORS, JMY, TNNI2, TNIK, KRTAP5-2, MYO6, KRT32, FERMT2, ADD3, ZBED6, KIF3A, ENC1, PDLIM2, CDC42SE2, PDE4D, CSNK1A1, AIF1L, ACTBL2, SYNE1, MPRIP, SAP30BP, SMAD7, CEP78

Column: 41598_2025_97363_MOESM1_ESM.xlsx-Table_S4-Table_S4_Differentially_expressed_cytoskeleton_genes_in_AD_patients
Genes (66): ANLN, TUBA4A, TBC1D7, TAGLN3, NEFL, MAP2K1, ENC1, CDC42, KLF4, SMC3, BEX4, KIFAP3, SNAP25, SYNJ1, KIFBP, HSPA8, CFAP263, CCT7, MPP1, NEFM, FHOD3, GAPDH, NIT2, TXNDC9, RAB11A, PVALB, TM9SF2, NME7, BCAS2, DNM3, LATS2, CCT4, ITPKB, MLLT11, AHNAK, TUBB4B, HSPA1A, RELL1, SNCA, REEP1, MKKS, LRRC49, DHCR24, TUBA1C, EPB41L3, SLC25A5, PAK1, CALB1, PGM5, ERC2, ACTR10, PCP4, MAP7D2, CDK7, TUBA1B, PSMA1, INA, CDK5, DYNC1I1, FGF13, MAP1LC3B, SLF1, CALM3, MTCL1, AMPH, PALLD

Column: 41598_2025_97363_MOESM1_ESM.xlsx-Table_S5-Table_S5_Differentially_expressed_cytoskeleton_genes_in_IDCM_patients
Genes (6): PLEKHH2, MYH6, S100A8, NEB, MNS1, MYOT

Column: 41598_2025_97363_MOESM1_ESM.xlsx-Table_S6-Table_S6_Differentially_expressed_cytoskeleton_genes_in_T2DM_patients; 41598_2025_97363_MOESM1_ESM.xlsx-Table_S6-Unnamed_1
Genes (56): MYO1F, CYTH4, KCNAB2, EHD2, MYH11, SMO, ENC1, CLDN5, FRMD4A, PARVG, LDB3, GYPC, INPP5D, HSPB7, LMOD1, LCP1, CIT, TRPV4, MLPH, RADIL, RASSF10, KRT17, CIMAP1B, SAA1, PYCARD, CENPE, CRHBP, HOXB4, WAS, MARCKSL1, ALDOB, ARHGAP6, VIM, MMP14, FES, CAPG, DPYSL3, MYBPC2, FGD2, ALPK1, MYO1A, BRCA2, NTN1, DOCK2, SGO1, GBP2, ODAM, FERMT3, HCLS1, AURKB, GAS2L3, PDLIM3, CORO1A, GLI1, SLC18A2, AKNA
